Paper: PMC12119628
Source: Rummagene, which extracts columns of genes from supplementary tables. Genes are given as human symbols even where the study used another organism, and not in the table's order.

Column: fphar-16-1546285.nxml-TABLE_1-Gene_symbol; fphar-16-1546285.nxml-TABLE_2-Core_target
Genes (9): IL6, EGFR, BCL2, ESR2, KDR, CCL2, MYC, PTGS2, ESR1
